Paper: PMC4745717
Gene lists read by software from the paper's tables and supplementary files (Rummagene). Names were converted to human gene symbols, whatever the organism studied; row order is not kept.

Column: oncotarget-06-29143-s003.xlsx-Suplementary_Table_2-Unnamed_1
Caption: tyrosine-phosphorylated peptides (corresponding to 969 proteins) within the TNBC panel (Supplementary Tables S1 and **S2**)
Genes (710): ABI1, ABI2, ABL1, ABL2, ABLIM1, ABLIM3, ACAD11, ACKR3, ACLY, ACOX1, ACTN1, ACTN4, ACTR10, ADAM10, ADAM19, ADAM9, ADD2, ADGRL2, AFAP1, AFAP1L2, AFDN, AGFG1, AGPS, AHCY, AHCYL1, AHNAK, AHNAK2, AHSA1, AKR1B10, AKR1C3, ALDH9A1, ALDOA, ANK3, ANKLE2, ANKRD26, ANKS1A, ANTXR1, ANXA1, ANXA11, ANXA2, ANXA5, ANXA6, AP2B1, APH1A, APLP1, APLP2, APP, ARAP2, ARFGAP2, ARHGAP12, ARHGAP26, ARHGAP32, ARHGAP35, ARHGAP39, ARHGAP42, ARHGAP5, ARHGEF10L, ARHGEF5, ARHGEF7, ARRB2, ARRDC3, ASS1, ATIC, ATP13A1, ATP13A4, ATP1A1, ATP2B1, ATP8B1, AXL, BAG3, BAIAP2, BCAR1, BCAR3, BCR, BCS1L, BID, BST2, BYSL, C11orf52, C11orf58, C1orf198, C1orf210, C6orf132, CALD1, CALML5, CALU, CAP1, CASKIN2, CASS4, CAST, CAV1, CAVIN1, CBLB, CC2D1A, CCDC120, CCDC50, CCT8, CD46, CD82, CDC42BPB, CDCP1, CDH1, CDH3, CDK1, CDK5, CDKL5, CDV3, CEP43, CEP89, CFL1, CHERP, CHN2, CILK1, CIRBP, CLASP2, CLCC1, CLDN1, CLDN3, CLDN9, CLMP, CLOCK, CLTC, CMTM4, CNOT12, CNOT2, CNP, COPA, CPD, CRIM1, CRIP1, CRIP2, CRK, CRKL, CRMP1, CSTB, CTNNA1, CTNNB1, CTNND1, CTTN, CXADR, CYBRD1, CYSRT1, DAB2IP, DAGLB, DAPP1, DBI, DBN1, DBNL, DCBLD2, DDR1, DDR2, DDX3X, DDX6, DENND2B, DENND2C, DGKA, DIDO1, DLG1, DLG3, DLG5, DNAJA1, DNER, DNMBP, DOCK1, DOK1, DPYSL2, DSG2, DSG3, DSP, DSTN, DYNC1H1, DYRK1A, DYRK3, ECI2, EFNB1, EFNB2, EFNB3, EFS, EGFR, EIF2S1, EIF3B, EIF3L, EIF4A1, EIF4G1, EIF4H, ELMO2, EMD, EML6, ENO1, EPB41, EPB41L1, EPB41L2, EPB41L3, EPB41L4A, EPB41L4B, EPHA1, EPHA2, EPHA3, EPHA4, EPHA5, EPHB2, EPHB3, EPHB4, EPHB6, EPS15L1, EPS8, EPS8L1, ERBB2, ERBB3, ERBIN, ERRFI1, ESYT1, F11R, F2R, FAM20B, FAT1, FAT2, FCHSD2, FER, FGD5, FGD6, FGFR1, FGFR2, FGFRL1, FGR, FH, FKBP4, FKBP5, FLII, FLNA, FLNB, FLOT1, FNBP1L, FRK, FRMD6, FRS2, FUS, FXR1, FYB1, FYN, G6PD, GAB1, GAB2, GANAB, GAPDH, GAREM1, GART, GBE1, GDI2, GFPT1, GIT1, GIT2, GJA1, GJC1, GLUD1, GNAI2, GNAI3, GNG12, GOLGA5, GOLIM4, GOT1, GPRC5A, GPRC5B, GPRC5C, GRB7, GRIA2, GSDME, GSTP1, HARS2, HEG1, HGS, HIPK3, HMGB1, HNRNPA0, HNRNPA1, HNRNPA2B1, HNRNPA3, HNRNPC, HNRNPH3, HNRNPK, HNRNPR, HNRNPU, HP1BP3, HSP90AA1, HSP90AB1, HSPA4, HSPA4L, HSPA8, HSPB1, HSPE1, HSPH1, HYCC1, IFNGR1, IL13RA1, IL4R, ILF3, INPPL1, IQGAP1, IRS1, IRS2, IRS4, ITGA3, ITGA6, ITGB1, ITGB4, ITGB5, ITSN2, JAK1, JAK2, JUP, KANK2, KIAA1217, KIF23, KIRREL1, KIT, KLC1, KLRG2, KRT14, KRT16, KRT17, KRT18, KRT19, KRT5, KRT7, KRT8, LAMP1, LAMTOR1, LAPTM4A, LAPTM4B, LAPTM5, LASP1, LCK, LCP1, LDHA, LDHB, LDLR, LGALS1, LHPP, LIMA1, LMBRD2, LMO7, LNPEP, LPP, LPXN, LRIG2, LRIG3, LSR, LYN, M6PR, MAGED2, MAGI1, MAP1B, MAP4K5, MAP7D3, MAPK1, MAPK13, MAPK14, MAPK3, MAPK7, MAPK9, MARK2, MARVELD2, MATR3, MELK, MET, MGRN1, MINK1, MKI67, MLANA, MMP14, MPP7, MPZL1, MRM3, MST1R, MUC1, MYH10, MYH9, MYO10, MYO1D, MYO1E, MYO5C, MYOF, N4BP3, NANS, NAPG, NAPRT, NASP, NAV2, NAXD, NCK1, NCK2, NCKIPSD, NECTIN1, NECTIN2, NECTIN3, NECTIN4, NEDD9, NIBAN2, NIPA2, NLN, NOA1, NOSIP, NOTCH1, NOTCH2, NPDC1, NRK, NRP1, NSFL1C, NTMT1, NTRK3, NUCLEOLIN, NUDT5, NUF2, NUP35, OCLN, OPHN1, ORAI1, OSBP, OSBPL9, OSMR, PACS1, PADI2, PAG1, PAICS, PAK6, PALLD, PALS1, PAPSS2, PARD3, PAXIP1, PCBP1, PCBP2, PCDH1, PCDH8, PCDHGA6, PCDHGC3, PCM1, PDCD6IP, PDGFRA, PDGFRB, PDLIM1, PDLIM4, PDLIM5, PDZD11, PDZK1IP1, PEAK1, PECR, PFN1, PFN2, PGAM1, PGK1, PGM1, PHLDB2, PHPT1, PHYH, PI4KA, PIK3CB, PIK3CD, PIK3R1, PIK3R2, PIK3R3, PIN4, PIP5K1A, PKM, PKMYT1, PKP1, PKP2, PKP3, PKP4, PLCG1, PLCG2, PLD3, PLEC, PLEKHA5, PLEKHA6, PLEKHF2, PLEKHN1, PLEKHS1, PLIN3, PLPBP, PLXDC2, PMM2, PNPLA8, PNPO, PPFIBP2, PPL, PPP1R11, PPP1R12A, PPP1R14B, PPP1R18, PRAG1, PRKCD, PRKD2, PRLR, PROM1, PRP4K, PRRG1, PSMA2, PSMC2, PSMD11, PSME2, PTBP1, PTCD3, PTGES, PTK2, PTK2B, PTK6, PTPN11, PTPN14, PTPN18, PTPN6, PTPRA, PTPRB, PTPRE, PTPRF, PTPRH, PTPRJ, PTPRK, PTTG1IP, PXN, PYGB, PYGL, R3HCC1L, RAB34, RAB7A, RAB9A, RABL6, RAN, RAP2C, RAPGEF1, RAPH1, RASA1, RASAL2, RBCK1, RBM3, RBM8A, RBMX, REPS2, RFFL, RIN1, RIPK1, RIPK2, ROBO1, ROR1, RPL15, RPL27A, RPL3, RPL35A, RPL7A, RPLP0, RPS2, RPS27A, RPS29, RPSA, S100A10, S100A11, S100A14, S100A16, SACK1A, SACK1B, SACK1F, SACK1H, SAMD4B, SASH1, SCAF8, SCAMP1, SCAMP3, SCARB1, SCARF2, SCEL, SCP2, SDC1, SDC4, SDCBP, SEC16A, SERBP1, SERPINH1, SEZ6L2, SF3A3, SFPQ, SGMS2, SH2D4A, SHANK2, SHB, SHC1, SHC3, SIRPA, SLC12A2, SLC12A4, SLC1A3, SLC1A5, SLC20A1, SLC25A5, SLC38A2, SLC38A9, SLC39A3, SLC4A11, SLC4A2, SLC6A8, SLC9A1, SLC9A9, SLITRK4, SLITRK6, SMC1A, SMC3, SNAP29, SND1, SNRNP70, SNX9, SON, SPATS2L, SPDEF, SPIRE1, SPRED1, SPRED2, SPRY1, SPRY3, SPRY4, SPTAN1, SPTBN1, SPTLC1, SQSTM1, SRC, SRCIN1, SRSF3, SSBP1, STAC2, STAM, STAM2, STAT3, STEAP1, STIP1, STMN3, STX16, SUGT1, SYK, SYNJ2, TAGLN, TAGLN2, TANC2, TBCB, TCIM, TEC, TES, TFG, TFRC, TGM2, TJP1, TJP2, TJP3, TKT, TLN1, TLN2, TMC5, TMEM106B, TMEM119, TMEM184B, TMEM192, TNFRSF1A, TNFRSF1B, TNK1, TNK2, TNS1, TNS2, TNS3, TOM1L1, TOM1L2, TP53BP2, TRA2B, TRAP1, TRIM25, TRIM28, TRIM29, TRIOBP, TRIP6, TSG101, TTYH3, TUBB, TUBB4B, TWF2, TXNIP, TXNRD1, TYK2, UBAP2L, UMPS, USP6NL, UTRN, VASP, VCL, VIM, VPS8, VSTM4, VTI1B, WASF3, WASL, WDR1, WDR44, WEE1, WIPF2, WLS, WRNIP1, WWC2, YES1, YIPF5, ZC3H7B, ZDHHC5, ZDHHC7, ZNF185, ZNRF3, ZYX

Column: oncotarget-06-29143-s004.xlsx-Supplementary_table3-Unnamed_1
Caption: differentially phosphorylated between the aggressive and non-aggressive groups (Student's t-test, p value < 0.1) (**Supplementary Table S3**)
Genes (36): ANXA2, AXL, BCAR1, BCAR3, CAVIN1, CRIP2, CRKL, CTNND1, CTTN, DCBLD2, DOCK1, DSTN, DYRK4, EPHA2, EPHB3, EPHB4, ERBB3, ERBIN, F11R, FRK, KIAA1217, KRT7, LDLR, MAPK9, NAXD, NRP1, PEAK1, PGAM4, PKP3, PKP4, PLEKHA6, PTPRK, SHB, TNK2, TNS3, TYK2

Column: oncotarget-06-29143-s005.xlsx-Sheet1-Gene_Symbol
Caption: proteins from 88 phosphopeptides were found to be phosphorylated in all six cell lines (**Supplementary Table S4**)
Genes (43): ABI1, ANXA2, ARHGAP35, ATP1A1, AXL, BCAR1, BCAR3, CAVIN1, CDK1, CRKL, CTNND1, CTTN, EPHA2, ERBIN, FLNB, G6PD, HIPK3, ITGB1, KIRREL1, LAPTM4A, LDLR, MAPK1, MAPK14, MAPK3, MAPK9, MET, MYH9, NEDD9, PARD3, PKM, PRAG1, PRP4K, PXN, RIN1, RIPK2, SHB, SNRNP70, TJP2, TLN1, TNS3, TYK2, VASP, WASL
